Gene lists read by software from the paper's tables and supplementary files (Rummagene). Names were converted to human gene symbols, whatever the organism studied; row order is not kept.

Genes (29): ZMAT1, CXCR4, DTNA, SERPINA1, TPM1, CCN1, PTGS2, RIMS2, CENPF, ADM, MMP1, CCDC80, POU5F1, ID3, PRDM1, IFIT2, CHRDL1, RRAD, LGR5, SOX2, NANOG, KCNK3, EGFR, MT1M, S100A4, PPFIBP1, IL12A, AKR1C1, PKP2
Column: mmc1.docx-0-Gene
Caption: Table SI

Paper: PMC7492822
